Paper: PMC10876637
Gene lists read by software from the paper's tables and supplementary files (Rummagene). Names were converted to human gene symbols, whatever the organism studied; row order is not kept.

Column: 41531_2024_653_MOESM1_ESM.pdf-19-DEGs_GBA1
Genes (33): ADAM32, A2M, FOXD2, UNC5B, FGF10, KLHL41, SEMA3D, IL6, VCAM1, TMEM132D, GDA, HRH1, NT5E, PTPRE, CTHRC1, SGCG, F2RL1, FZD10, C4A, IGF2, DGAT2L6, STRIT1, PTPRT, ZFP42, PTH2R, INSRR, DAPK2, TLX1, HLA-F, XAF1, PTPRC, B3GNT7, STYXL2

Column: 41531_2024_653_MOESM1_ESM.pdf-20-LRRK1
Genes (40): TNFRSF9, TBC1D3E, CDCP1, MMP13, HGF, DIRAS3, WNT2, TMPRSS2, IL20RA, PTGDS, HS3ST3A1, SBSPON, HPR, MMP1, PCK1, LGALS3, ALPK3, RNASE1, FBXO32, LAMC3, SCRG1, SOCS3, A4GALT, TBX15, RBM46, TRIB3, AGT, GDF15, DES, SFRP4, TBX18, RUNX1, TMEM158, CAPN6, SDR42E1, TNN, COL15A1, ARHGEF35, MAP1LC3C, IFI16

Column: 41531_2024_653_MOESM1_ESM.pdf-21-CAV2
Genes (39): MYH14, KLF2, CDH5, AFAP1L1, INSYN2A, ZNF623, VSX2, IL4R, CAV1, ITGA7, CD34, RUBCNL, KIAA1755, PAPLN, MCOLN2, RGPD2, PTP4A3, C4B, SAT1, HS3ST3B1, ADA2, JUNB, NCBP2L, FKBP5, SUCNR1, F11, PRR15, GLIPR1L2, ARHGAP36, LSP1, NPFFR2, RUNX2, SPHK1, FOXC1, SYCP1, FOXQ1, ALDH1A3, OSMR, LCNL1

Column: 41531_2024_653_MOESM1_ESM.pdf-22-HAP1
Genes (38): DOCK10, ITGB4, ZNF365, CNMD, SLC29A1, KCNH5, ELMO1, PHLDA1, MX1, LIF, ARSJ, RGS6, WWTR1, PTX3, DIAPH2, MYO16, F7, DCN, FILIP1L, CLDN1, ZNF558, ARHGAP10, SLC22A8, MYLK, NIPAL2, STEAP1, GADD45B, MEF2C, RNF125, CDKN2A, HCN1, P4HA2, AKR1E2, CRACDL, EPCAM, PHYHD1, BHLHE40, GLI1

Column: 41531_2024_653_MOESM1_ESM.pdf-23-CMTM8
Genes (39): BCL6, MBP, PNMA3, TRMT9B, SMOX, AHR, NRP1, KLF13, ZCCHC24, GIPC2, TAFA5, NDNF, ELK3, NABP1, CRPPA, BEND6, RHOJ, ARID5A, C1S, SLC12A2, MYO1D, ULK4, IRAK3, NPIPB3, ITGA3, ITGB3, IL6ST, CA5B, RGS1, AKAP12, KCTD12, PRKD1, GBP5, RIOX2, MET, TMT1B, CPA4, UBE2V1, HEPH

Column: 41531_2024_653_MOESM1_ESM.pdf-24-PWRN1
Genes (41): MAN1C1, LONRF1, MID2, PDE3B, CAMK1D, TSC22D3, ABCA1, USP25, RASSF8, ZFX, TFRC, CUBN, SNTA1, PIP4K2A, EIF5A2, PROX1, PDE7B, PDZD2, CADPS, COL4A1, ARID5B, GOLGA6L10, FUT4, PELI1, CIART, ELL2, RDH10, DCAF4, SVIL, SPIRE1, ENDOD1, MARCHF1, PAPSS2, SBF2, KICS2, PRRG1, FGF2, COPZ2, SH3PXD2A, EPM2A, PCSK1N

Column: 41531_2024_653_MOESM1_ESM.pdf-25-PRELID2
Genes (43): MLIP, CHORDC1, JUND, SLC4A7, EEA1, TMEM200C, GNA13, SLFN5, EOGT, KLHDC1, DGKH, STK3, NEDD9, RETREG1, CPNE3, SNX14, ASPH, HYCC1, HSPA9, IL13RA1, IRS2, STAT1, UACA, IRF1, TMEM65, MPZL3, PPP2R5A, SPRED1, SNX9, UTP15, VMP1, EFR3A, SH3BP2, DDX60, TXLNG, B3GNT9, ALG13, SUSD1, ZEB2, SH3RF1, GPR155, COL4A2, TCF7L2

Column: 41531_2024_653_MOESM1_ESM.pdf-26-DNAH9
Genes (46): ERO1A, GALC, CAPRIN2, C12orf75, CEP85L, CDV3, FNIP1, YES1, SLC25A37, CCSER2, HACD2, RNF217, PRMT3, GBE1, GARIN5A, SHLD2, ALG10B, SIRT1, ARF6, FYCO1, UGGT2, EVI5, GLRX2, IDH3A, KDSR, EIF5, SLC19A2, CD164, OSGIN2, FAM91A1, STAT3, EMC10, FAM20C, PURA, ACSBG1, ZNF419, LIMS1, AP1AR, MTMR10, TLK1, CTDSP1, KIF13A, ZNF621, LRRC58, CDC42EP3, PTPN12

Column: 41531_2024_653_MOESM1_ESM.pdf-27-GCFC2
Genes (46): WASHC4, RAP2B, ARFGEF2, DENND1B, FYTTD1, RNF149, TCAIM, MAP4K5, GOLGA5, IQCB1, DDX21, PAK2, TARS3, ZMYND11, MTFMT, ZDHHC2, USP45, ANKRA2, PPRC1, ABHD5, ADO, PNPT1, EIF2AK2, JAK1, PARD3, OSGEP, RCL1, MBTPS2, TDRP, BEND7, PPP1CB, BMP2K, TMEM33, CDK13, ERBIN, ANKRD28, CHMP2B, PPP1R2, AGA, ZFAND5, PTAR1, PLEKHG1, VRK2, CYP2U1, TJP1, ATP7B

Column: 41531_2024_653_MOESM1_ESM.pdf-28-ATP13A3
Genes (47): PSMC5, SGTA, DNASE1, TMEM181, WRAP53, SUSD6, NOC3L, PGM3, FNTB, DENND4C, FAM222B, AP1B1, UBE2E3, DNAJC13, AFF4, RBM10, GNG7, DNAJB14, DAZAP1, RIC1, PJA2, SRSF6, SERAC1, BTBD1, ZNF275, USP6NL, AP2M1, WNK1, B3GNT4, EVC, HECTD1, ME2, PPP1R7, SENP6, PLGRKT, SOCS6, TMEM192, MED24, ARL10, ACBD5, NCOA3, CMTR2, MTDH, ARL13B, SH3YL1, POLR2F, TDRD3

Column: 41531_2024_653_MOESM1_ESM.pdf-29-PRMT7
Genes (46): HIRIP3, NAT14, VDAC3, MCF2L, MRPS11, POP5, ELOB, PAFAH1B3, PAPSS1, CSRNP1, ZNF607, NDUFS5, SDF2, RETSAT, BICDL1, CKB, NCAPH2, DOC2A, TUT1, LMNB2, C12orf57, PTGR3, CPT1C, C1orf35, MOSPD3, SUFU, MZT2A, PLCD4, GSTCD, WNK2, CCDC28B, ARRB2, LSM3, NUDT2, ZNF107, UBL5, TOR2A, COG4, CDK5, PCSK7, CSE1L, SUN2, QTGAL, AP1M1, HSD17B10, ATP5MC1

Column: 41531_2024_653_MOESM1_ESM.pdf-30-CXXC4-AS1
Genes (40): ACYP1, YJEFN3, TSHZ1, CHGB, FRRS1, PCDHGC4, GPR19, RRM1, PASK, FAM81A, DPYSL5, C1QTNF3, ADAMTS9, ETHE1, ATAD5, DYNC2I2, NUDT1, SLC5A9, LSM4, KLHL3, TSPAN10, IP6K2, CEP78, KANK3, PLCH1, TMEM107, H3-3A, IGDCC3, DDB2, MPP2, GLB1L2, CELSR3, FBXO16, ECH1, CXXC4, CDH24, TFPT, SPIRE2, KLHDC8A, CHST6

Column: 41531_2024_653_MOESM1_ESM.pdf-31-PCAT1
Genes (32): FGFR2, PTGR1, ARID3B, CHRNA5, TMEM163, KCNAB2, CORO1A, PEX11G, GPER1, SLC25A53, HSD17B8, ID2, PRIM1, DHRS11, TLE4, SRCIN1, CEP128, ETFB, MOB3B, SLC9A3, SHD, GABRA5, CASZ1, WDR38, ADAMTSL2, CHST8, MYB, FXYD6, BAHCC1, ST8SIA5, TPPP, COL5A3

Column: 41531_2024_653_MOESM1_ESM.pdf-32-OCA2
Genes (38): RMI2, HGFAC, KIAA2012, TMSB15A, PYGM, LRRN2, ADAM8, SLC12A8, SLC16A9, AMZ1, TMT1A, RAB3C, BRCA2, EPHA7, IFI27, RAPGEF5, ZNF367, FXYD7, SRL, ZNF503, MTFR2, RPRM, DLL1, ID1, CHRNG, ELFN2, PCSK2, GALNTL6, ADCYAP1R1, ANKFN1, TEX15, DNASE1L2, ZNF474, PCSK1, NMB, S100B, TYW1B, CCDC74B

Column: 41531_2024_653_MOESM1_ESM.pdf-33-DLL3
Genes (42): A4GNT, C22orf15, PTGER2, NOTUM, CACNA1S, ST6GAL2, BMP4, BRINP2, ZNF528, CCBE1, PARPBP, SUSD2, RSPO3, PRDM16, DDIT4L, PAH, RPE65, SLC28A2, SLC1A1, FUT9, GDF5, LARGE2, TFCP2L1, GAS1, REM2, LRRC63, SMPDL3B, LRRC52, COL6A6, HAS1, MGAT4C, FHAD1, GALNT12, MMRN2, DACH1, WSCD1, DKK2, WFIKKN1, TSPAN15, RAB3B, LRRC74B, IRX2

Column: 41531_2024_653_MOESM1_ESM.pdf-34-SEMA3F
Genes (35): CARTPT, NFE2, CA4, ITGB7, AKAP3, EIF2S3B, NRGN, LRRIQ3, ADAMTS17, PRRT1B, RD3, BMP5, HSD11B2, CXCL14, ASCL5, GALNT14, PCDHGA3, NRAP, FREM3, CHRND, MAP3K19, CASQ2, TRABD2A, RDM1, KLK6, BTBD17, GMNC, GPSM3, ZIC4, TM4SF18, OTX2, ZNF560, MYO18B, TNFRSF11B, NOSTRIN

Column: 41531_2024_653_MOESM1_ESM.pdf-35-FAM181B
Genes (34): ASCL1, RSPO2, VGLL2, CKM, GABRR1, COL9A1, NCKAP1L, TNNT1, CAPSL, RSPO1, MKRN3, DMRTA2, BARHL1, MALRD1, NR4A2, TNNC1, H4C5, REM1, TNFSF10, CLIC6, NTS, FOLR1, CAPN13, FOXN4, GRM6, GRIN2C, LMO3, ZNF454, AOC3, UBE2T, KIF19, MFNG, VIT, ECEL1

Column: 41531_2024_653_MOESM1_ESM.pdf-36-FMO1
Genes (16): WNT3A, NMU, ZNF229, LMX1A, HPD, ERMN, TMEM72, LIX1, PTGS1, TEKT4, MSX1, PCDHGA7, CLDN19, PMCH, GDF7, WNT10B

Column: 41531_2024_653_MOESM1_ESM.pdf-38-AQP9
Genes (25): MTTP, INPP5D, HGFAC, NPTX1, NPIPB15, MUC3A, EN1, LOC102724594, POU3F3, PRR27, RSPH10B2, VGF, NOMO3, FUT9, SCN4B, GPR132, IRX1, CCL2, ANKRD1, IRX6, OTX1, LASP1NB, RGS5, FST, BCAN

Column: 41531_2024_653_MOESM1_ESM.pdf-39-TNFRSF10A-_AS1
Genes (34): CSGALNACT1, SGCD, PLA2G4A, PXDNL, C16orf89, CALCR, MSMO1, HAP1, PI15, NETO1, GRID1, BEGAIN, HMGCS1, SH2D5, PIK3R3, SMTNL1, COL5A3, PLPPR5, ELMOD1, IL11, SLC6A17, COL1A1, SEL1L3, PDE1A, PLA2G3, CXCL12, CDKN1A, ANO4, RGS20, LIF, FGFBP3, PTPRN2, IRX5, MICA

Column: 41531_2024_653_MOESM1_ESM.pdf-40-PRPH
Genes (37): HPCAL4, IGFBP3, CDH11, ASTN1, FDXR, COL3A1, CRABP1, PHLDA3, PDPN, MMP17, GPR27, IGSF9B, FSIP1, CILP2, OPN5, DHCR24, TGFBI, FBXO41, BMPR1B, THY1, NES, OPRD1, FNDC10, CACNG8, SHISA9, GNG4, IFNLR1, PRSS12, COL14A1, MC1R, ALPK2, OGDHL, RAB33A, DPPA4, FABP7, LRRC10B, C1S

Column: 41531_2024_653_MOESM1_ESM.pdf-41-IDI1
Genes (40): PIM2, RAB3B, FDFT1, B4GALNT1, STOM, P2RX6, SFRP2, OLFM2, GRIA4, NSDHL, LGI2, HMGCR, APOE, DHCR7, PRSS35, ELOVL6, LPAR1, LIPG, EPHA2, NEFL, CLEC18B, VWA5B2, GNG11, CADM2, EPN3, KLHDC9, COL11A1, SCRG1, PPP2R2C, KCNK9, PEG10, PNPLA3, LOXL1, SLC2A6, CHRNA5, CYGB, VWCE, SYT5, KCTD1, TFPI

Column: 41531_2024_653_MOESM1_ESM.pdf-42-DNM3
Genes (37): SOX1, CDK5R2, ABLIM2, TSPAN11, CRYAB, SCD, TTC9B, SYNDIG1, ITGB5, METRNL, SETD9, SERINC2, UPP1, NACC2, MDGA1, CCDC184, SC5D, SLC26A6, PLK2, TFPI2, RFLNB, PRKX, CRTAC1, POU3F2, BAG3, STARD4, FTH1, CERKL, NCAN, GAL3ST4, NCR3LG1, KCNQ2, SQLE, LHFPL6, GAP43, CDK6, EHD4

Column: 41531_2024_653_MOESM1_ESM.pdf-43-FNDC4
Genes (34): UBE2N, TMEM74B, LINGO1, TANC1, VEPH1, ACSS2, PODXL2, CSTF3, HCFC1R1, GNGT1, TENM4, CALD1, FSTL3, CACNG7, TMEM97, PRCP, DIABLO, TP53I3, COTL1, ZNF558, CYFIP2, PCNA, PANK1, PLXNA4, RPS27L, PRUNE2, PAK1, PNP, EPB41L4B, PRRG1, NETO2, TMBIM4, RNF175, NMNAT2

Column: 41531_2024_653_MOESM1_ESM.pdf-44-SLC6A15
Genes (39): EIF5A, BRD7, GPR39, MFGE8, TIMP2, TREH, IGF1R, GALNT17, RELL2, TUBB2B, IGSF8, KCND3, SERPINF1, RFTN1, DBI, RND2, ANKRD9, ACAT2, SH3BP4, IL17RB, WLS, NT5DC2, MMP24OS, FOXH1, TMEM129, ELAVL3, BSCL2, NECTIN2, KLC3, ATP6V0E2, SCAMP5, TDRKH, DRC5, PMEPA1, PODXL, CHRM4, FCHSD1, SMAP2, CAPNS1

Column: 41531_2024_653_MOESM1_ESM.pdf-45-AL451085_2
Genes (29): IPPK, PIGF, NEK5, NRG4, PLEKHG1, ERAP1, TTBK2, MICAL1, GANC, SLC44A1, RNF19A, ZNF135, FBXL3, RNF169, KIAA1614, DDR1, PFKFB2, DPH1, H4C9, ATM, CEP290, STAG2, GNPTAB, DLG5, VPS13C, SNRK, CMTM7, SREK1, PXK

Column: 41531_2024_653_MOESM1_ESM.pdf-46-SLC49A3
Genes (37): NSMAF, TMEM87A, SIK2, NBPF1, DNAH11, CKB, ZNF573, GPRC5B, ANKRD61, COL6A2, SLAMF8, PROX1, SMPD3, ZKSCAN1, PLEKHA5, COG6, TFF3, ISOC1, EMILIN3, KIAA1328, FAM227B, GRIA1, ZC2HC1C, BRWD3, TLDC2, RIOX2, GDPD2, CELSR2, YAP1, CEP72, BMP1, CDH10, RAG2, KIF1B, CFAP69, TBC1D2B, EPHX1

Column: 41531_2024_653_MOESM1_ESM.pdf-47-FLNB-AS1
Genes (37): C14orf93, ARFGEF1, PPM1E, RGS9, PDE3A, CBLN1, USP25, ZNF703, SERPINF2, CD36, ZNF518A, GIPR, THSD4, CDO1, PRSS54, CAMK1D, GHDC, C1GALT1, PCDH7, CRYBG3, CNTLN, RPS26, PCDHA10, CENPW, LDB2, CIMIP2A, NBPF10, SEMA6A, AOX1, UFSP2, ELAPOR2, CDKN1C, F13A1, RBM24, LMAN1, POT1, BOC

Column: 41531_2024_653_MOESM1_ESM.pdf-48-CCDC13-AS1
Genes (30): SGSM1, ATPAF2, NEK7, LRRK2, ARHGEF26, SESTD1, DLC1, SERPINI1, ENPP1, ENPP2, ODAD1, UBXN10, PISD, IMPA2, RAB38, LYST, MYO3A, PITPNM3, GPR37, TAGLN2, IL1RAP, DMD, AGPS, PRRG3, NF1, CLCN5, PIAS1, CDH23, MAP7, CFTR

Column: 41531_2024_653_MOESM1_ESM.pdf-49-FAM196A
Genes (32): MS4A8, SLC29A1, KCNH5, TAF1C, CEP126, NR4A2, JPH1, KLF5, SLC37A1, VILL, HMGN5, LRP1B, PHEX, ROR2, NEK9, STARD5, TMC5, GALK2, KCNH7, OTX2, CD200, MYO1D, SPOCK2, FHIT, MPPED2, ITGA11, PPP1R1B, SRPX2, TUSC1, KCNH2, RASA4B, ADAMTS2

Column: 41531_2024_653_MOESM1_ESM.pdf-50-HNMT
Genes (28): CFAP20DC, CHN2, ADAMTS12, NPAS2, DISP1, MMP11, TBX18, SELENBP1, IRAG2, LGI3, CFC1, AQP3, KLHL41, MARCHF7, MMRN1, TPPP3, TC2N, GPR156, ARHGEF11, PPP1R3C, ALK, RSPO2, DRC11, LPIN3, PTCHD1, ATP8B4, TTC14, HTR2C

Column: 41531_2024_653_MOESM1_ESM.pdf-51-KCTD12
Genes (29): EDARADD, SLC17A9, ADTRP, FYB2, PABPC4L, ABCB1, INHA, DGKG, DEPTOR, CTNNA3, DCAF12L1, SERPINA12, SIX3, ACCS, ZNF385B, SBSPON, ELN, ZXDC, RIMS1, NUDT7, FGL2, CDCA7L, CDH7, COL16A1, MUC5B, MYO7A, AGTR1, BCAS1, UNC13C

Column: 41531_2024_653_MOESM1_ESM.pdf-52-LINC00467
Genes (28): COL8A2, ALPK3, TRIM58, CNMD, SLC38A4, MUC15, CLDN5, CFAP107, NHERF4, IL1A, SLAMF9, PRKAG3, HTR1E, NNMT, PI16, NKX3-1, LTBR, SMOC1, SLC22A8, HEY2, GABRG1, TTR, OTOF, CILP, GZMA, EGFL6, CALCRL, CYP11A1
